Source: Rummagene, which extracts columns of genes from supplementary tables. Genes are given as human symbols even where the study used another organism, and not in the table's order.

Genes (5): GAPDH, IL6, MMP2, MMP9, PTGS2
Column: nutrients-14-01356.nxml--Gene
Caption: CA, USA. The sequences of the primers used in this study are shown in **Table 1**  Sequences of the primers used for the real-time PCRIL-1βReverseIL-6COX-2iNOSMMP-2MMP-9GAPDH

Paper: PMC9003109
